Gene lists read by software from the paper's tables and supplementary files (Rummagene). Names were converted to human gene symbols, whatever the organism studied; row order is not kept.

Genes (5): SMAD2, IL6, EP300, CREBBP, TP53
Column: 41598_2025_Article_94801.nxml-Table_3-Hub_Gene

Genes (9): CREBBP, TGFB1, SMAD2, AR, EP300, UBC, IL6, MDM2, TP53
Column: 41598_2025_Article_94801.nxml-Table_4-Target_Gene

Paper: PMC11930991
